Paper: PMC10698678
Source: Rummagene, which extracts columns of genes from supplementary tables. Genes are given as human symbols even where the study used another organism, and not in the table's order.

Column: mmc1.xlsx-Supplement_Table_2-Unnamed_7
Genes (34): CACNG3 MC1R JUND CSF1R DCT TYR TCF7L1 PDGFA CAMK4 HGF ROR2 TYRP1 ERBB4 FZD3 EPHA2 PRICKLE2 PGF MLANA EDNRB CCN4 JUN SFRP4 DUSP8 GCG WIF1 GADD45G IL33R RSPO1 AOX1 FZD2 HSPA8 CACNA1G SFRP2 CACNA1B

Column: mmc1.xlsx-Supplement_Table_3-Unnamed_3
Genes (299): IL1RAP F2R WNT2B HTR1A MAPK14 CTNNBIP1 TLE1 ADH1A CACNB2 MIF MAX GPC4 CRHR2 FGFR4 PDGFRB SFRP2 VEGFA IGF1R GNAI2 TH ARRB1 EFNA1 NFKBIA VAV2 CDC25B NF1 NGFR CACNA1S DAAM2 DUSP4 CREB1 MAPK11 HSPA8 FZD8 SKP1 MAPK9 FGF7 MAPK1 CTNND2 DUSP10 RASGRP1 FZD1 DAAM1 AOC3 FGF16 KRAS PPP3CA ATP1B3 MAPKAPK5 FZD6 MET CSNK1A1 HTR6 HSPB1 FRZB CCN4 GNAQ GABBR1 PSEN1 FZD2 FGF18 RHOA RAP1A LAMTOR3 ADH5 PLA2G4E GLI1 PRKCB AKT1 EDN1 TGFA RAPGEF4 EFNA4 RSPO2 BTRC ADCYAP1 FGFR1 ADCY9 PRICKLE1 IL33R WNT16 FZD3 MAPK7 MITF ANGPT2 NTRK2 CREBBP AOX1 TNFRSF1A MAP3K5 PPARA ANGPT1 WNT3A ADCY10 RPS6KA2 SFRP4 NOTUM KRIT1 RSPO3 DUSP6 INSR CCND2 GHRL HRAS FZD10 IL1R1 DVL3 PLA2G4F RASA2 MAP3K3 ALDH3B1 EPHA2 MYC CACNG5 NTF3 RRAS2 GADD45A NFATC2 CREB3L4 ELK4 CRKL IKBKB PRICKLE2 COMT MAP2K5 ATP2B1 MAP3K6 RAC1 PLCE1 ROCK2 DUSP7 PRKCA RUVBL1 RAPGEF3 WIF1 ERBB3 CACNB3 PPP5C SFRP1 CTBP2 CUL1 PLCB1 PTPN5 GNAS IGF1 MAOA SOS2 EDNRB ADORA2A CCND3 RSPO4 ZNRF3 CACNG4 EGFR WNT6 TAB2 MAP2K4 PPP1CA GSK3B PPARD BDNF FGF22 NGF TAB1 FAHD1 MRAS PTPN7 RAF1 VEGFC APC ATF2 ARAP3 JUN STMN1 LRP6 ADCY7 MAP4K3 EFNA3 RASGRF1 NFKB2 GNA12 PPM1B CACNA1H WNT4 NLK CRK TGFBR2 CACYBP SOX17 EP300 FGF1 FGF23 PTPRR MAP2K2 PTCH1 CSNK2A2 RYK WNT7B TLE3 MAP2K6 CER1 WNT1 RPS6KA5 MAPT TRAF6 CACNA2D2 SOX9 PAK1 PDE4D CACNB4 TYR DRD2 MECOM ADRB2 PLA2G4B EDN3 PIK3CB CREB5 ADCY1 GSTZ1 WNT5A VEGFD GADD45G MAP3K1 GABBR2 FOS CNGA2 DKK2 TYRP1 DUSP8 TAOK3 PDGFA ADCY6 CAMK2D FBXW11 TLE4 MAP3K2 FLNB RAC2 ERBB4 MAP4K4 MAP3K4 VAV3 CACNA2D4 MAPK13 TLE2 ADCY2 AKT3 CHUK TBL1XR1 MKNK2 SENP2 HGF ABCC4 GRIA2 PPP1CB CREB3L1 PDE10A CFTR MAP3K20 MAOB TRAF2 EREG MAPK8IP3 ASIP CSNK2A1 RPS6KA6 WNT10A RBX1 GNAI3 NR4A1 RAC3 TEK DCT GRB2 CDC42 ADCY5 ORAI1 CSNK1E FLT1 CACNA1B ERBB2 ROR1 SOS1 SRF DUSP1 JUND FZD4 PPP3CB FGFR3 CTBP1 HCN2 FLT3 DUSP16 DVL1 FGF10 IGF2 PPP3CC CACNA2D3
